Paper: PMC9803336
Source: Rummagene, which extracts columns of genes from supplementary tables. Genes are given as human symbols even where the study used another organism, and not in the table's order.

Column: MBT2-16-148-s001.xlsx-21_Literature_gene_sets_gmt-Unnamed_15
Caption: of variance introduced into the dataset via multiple library preparations and sequencing runs (Appendix **S2**)  Appendix S2  Click here for additional data file
Genes (5): ENO1 CDC27 TEAD2 ZNF787 OLA1

Column: MBT2-16-148-s001.xlsx-21_Literature_gene_sets_gmt-Unnamed_17
Caption: of variance introduced into the dataset via multiple library preparations and sequencing runs (Appendix **S2**)  Appendix S2  Click here for additional data file
Genes (5): FAT3 ALG1 SLC5A5 ATG7 CTU2

Column: MBT2-16-148-s001.xlsx-21_Literature_gene_sets_gmt-Unnamed_21
Caption: of variance introduced into the dataset via multiple library preparations and sequencing runs (Appendix **S2**)  Appendix S2  Click here for additional data file
Genes (5): TMEM109 CKS1B UBA1 PMP22 PFKFB3

Column: MBT2-16-148-s001.xlsx-21_Literature_gene_sets_gmt-Unnamed_24
Caption: of variance introduced into the dataset via multiple library preparations and sequencing runs (Appendix **S2**)  Appendix S2  Click here for additional data file
Genes (5): PFKFB3 RPL32 MCM7 ERCC6 ZNF875

Column: MBT2-16-148-s001.xlsx-21_Literature_gene_sets_gmt-Unnamed_82
Caption: of variance introduced into the dataset via multiple library preparations and sequencing runs (Appendix **S2**)  Appendix S2  Click here for additional data file
Genes (5): HK1 RPS15 NUDT1 TAX1BP3 ESF1

Column: MBT2-16-148-s001.xlsx-22_TF_gene_sets_gmt-Unnamed_46
Caption: of variance introduced into the dataset via multiple library preparations and sequencing runs (Appendix **S2**)  Appendix S2  Click here for additional data file
Genes (7): ATRX ZHX2 DHODH RPL29 SPAST RPL27A ITGA2B

Column: MBT2-16-148-s001.xlsx-22_TF_gene_sets_gmt-Unnamed_127
Caption: of variance introduced into the dataset via multiple library preparations and sequencing runs (Appendix **S2**)  Appendix S2  Click here for additional data file
Genes (5): ARG1 EPHB3 CCPG1 CUBN UBE2M

Column: MBT2-16-148-s001.xlsx-22_TF_gene_sets_gmt-Unnamed_130
Caption: of variance introduced into the dataset via multiple library preparations and sequencing runs (Appendix **S2**)  Appendix S2  Click here for additional data file
Genes (5): OLA1 HPF1 RPLP0 RPL3 ADH1B

Column: MBT2-16-148-s001.xlsx-22_TF_gene_sets_gmt-Unnamed_151
Caption: of variance introduced into the dataset via multiple library preparations and sequencing runs (Appendix **S2**)  Appendix S2  Click here for additional data file
Genes (5): MPC2 LAP3 RPL3 TPP1 EPHB3
